Paper: PMC12423677
Gene lists read by software from the paper's tables and supplementary files (Rummagene). Names were converted to human gene symbols, whatever the organism studied; row order is not kept.

Column: BNEO_NEO-2024-000539-mmc1.pdf-2-EZH2
Genes (8): SRSF2 RUNX1 U2AF1 TP53 ZRSR2 BCOR SF3B1 STAG2

Column: BNEO_NEO-2024-000539-mmc1.pdf-3-Variable
Genes (13): ZRSR2 RUNX1 TP53 CALR U2AF1 JAK2 EZH2 BCOR ASXL1 SRSF2 MPL STAG2 SF3B1
